Paper: PMC10876663
Source: Rummagene, which extracts columns of genes from supplementary tables. Genes are given as human symbols even where the study used another organism, and not in the table's order.

Column: 41419_2024_6488_MOESM8_ESM.docx-0-SYMBOL
Genes (29): DTX2, APH1A, CUL1, MAML2, PSEN2, PRKCA, TCF7L2, NOTCH3, NOTCH1, ST3GAL6, DTX4, DLL1, FZD1, FZD7, KAT2A, PSENEN, FZD5, NOTCH2, CCND1, PPARD, ARRB1, RBX1, FBXW11, HES1, LFNG, WNT5A, SKP1, JAG1, SAP30

Column: 41419_2024_6488_MOESM8_ESM.docx-1-SYMBOL
Genes (187): TRAIP, STAG1, DBF4, SMAD3, POLE, TMPO, SMARCC1, ATRX, NEK2, ODC1, EGF, PRP4K, RPA2, GSPT1, AURKA, BRCA2, STMN1, NDC80, HMMR, DTYMK, YTHDC1, CUL5, PLK1, HNRNPD, EZH2, CUL4A, NOTCH2, UBE2C, SNRPD1, SLC38A1, ESPL1, BARD1, KIF15, BUB1, WRN, GINS2, PRMT5, LBR, CDC45, NUMA1, DDX39A, CDKN2C, NASP, TPX2, TOP2A, PML, CHAF1A, KATNA1, MYC, MNAT1, TFDP1, CUL1, SLC12A2, MEIS2, KIF22, TTK, ATF5, HMGA1, CDC7, HIF1A, KIF11, SS18, SMC2, SLC7A5, TNPO2, CUL3, BIRC5, POLA2, MAD2L1, KIF5B, NUCLEOLIN, ORC6, CKS1B, MT2A, CHEK1, CDK4, FANCC, EFNA5, RACGAP1, KIF23, HOXC10, MCM6, PBK, RBL1, ODF2, TGFB1, PTTG1, MKI67, RAD23B, FOXN3, KPNB1, FBXO5, AURKB, MCM3, INCENP, SRSF10, UCK2, TOP1, UBE2S, KIF20B, CDK1, PRIM2, CDKN1B, ORC5, CDC27, MEIS1, TROAP, RBM14, CDC25A, CHMP1A, HUS1, MARCKS, CCND1, KIF4A, HMGN2, DR1, NUSAP1, HIRA, SMC4, RPS6KA5, EXO1, CDC6, PRC1, SYNCRIP, SRSF2, XPO1, NUP50, PDS5B, PURA, NUP98, PLK4, POLQ, G3BP1, SFPQ, BUB3, CCNT1, STIL, SMC1A, PAFAH1B1, LIG3, CCNB2, DKC1, SUV39H1, E2F1, CBX1, BCL3, RAD54L, UPF1, SLC7A1, LMNB1, E2F2, MTF2, MCM2, MCM5, RAD21, CCNA2, SQLE, SAP30, CENPE, DMD, HNRNPU, CDC20, MYBL2, E2F4, ABL1, ILF3, CDC25B, TLE3, CDKN3, KIF2C, SRSF1, RASAL2, HSPA8, CTCF, NOLC1, CCNF, ARID4A, TRA2B, CENPF, AMD1, MAPK14, CENPA, TACC3, HMGB3, E2F3, EWSR1, CKS2

Column: 41419_2024_6488_MOESM8_ESM.docx-2-SYMBOL
Genes (193): GINS3, FASTKD4, TRIP13, RAD1, POLD1, CDK1, PA2G4, WEE1, HMGA1, NUP107, NCAPD2, CBX5, DONSON, RANBP1, PTTG1, CKS1B, BRMS1L, SNRPB, MLH1, DCLRE1B, PRDX4, NUP205, PLK1, CKS2, CENPM, RFC2, EED, DIAPH3, CDKN3, CDKN2C, CDKN1B, BARD1, EXOSC8, SRSF1, POLA2, TOP2A, NASP, MYBL2, MXD3, CTPS1, PMS2, LYAR, GSPT1, RAD51C, MYC, PSIP1, LUC7L3, HMGB2, SSRP1, WDR90, PPM1D, TIPIN, LIG1, RAN, HMGB3, CCNE1, CDC25A, DCTPP1, CTCF, E2F8, DCK, BUB1B, SLBP, AURKB, TK1, STAG1, CHEK1, POLE4, MKI67, TRA2B, BIRC5, BRCA1, SPAG5, SPC24, DEK, TIMELESS, RAD51AP1, PRPS1, MCM4, PRKDC, MCM6, TUBG1, PNN, UBE2S, RRM2, SMC4, SUV39H1, NME1, DDX39A, KIF4A, MTHFD2, ESPL1, CENPE, PDS5B, POLE, POLD3, CDCA3, NAP1L1, RPA3, HELLS, RFC1, RPA1, RACGAP1, SYNCRIP, IPO7, GINS1, MMS22L, AURKA, POLD2, PHF5A, CCP110, KIF2C, MCM2, ATAD2, CDC25B, BRCA2, NAA38, CIT, UBR7, NUP153, ORC2, TACC3, TFRC, PPP1R8, CDK4, GINS4, DUT, MSH2, NOP56, RAD50, CDC20, USP1, LMNB1, SMC3, PAICS, EIF2S1, MCM5, HMMR, CCNB2, CHEK2, NBN, PCNA, ASF1A, PLK4, TP53, ZW10, DSCC1, UNG, MELK, PAN2, CSE1L, PRIM2, EZH2, TCF19, ASF1B, SHMT1, POP7, DEPDC1, NOLC1, HUS1, SMC1A, ANP32E, SRSF2, CDCA8, LBR, RFC3, TMPO, DNMT1, PSMC3IP, STMN1, MCM3, DLGAP5, XPO1, XRCC6, MCM7, RNASEH2A, ILF3, SPC25, UBE2T, NUDT21, KIF18B, ORC6, HNRNPD, MAD2L1, RPA2, CDKN1A, ING3, CDKN2A, KIF22, AK2, RBBP7, SMC6, RAD21

Column: 41419_2024_6488_MOESM8_ESM.docx-3-SYMBOL
Genes (172): IKZF4, NCS1, ETV4, FURIN, IL13, DHRS3, LRRC8C, BMPR2, SYNGR2, CASP3, CCND3, MYO1C, IL10, PTCH1, DCPS, PTRH2, SERPINC1, TWSG1, PUS1, CAPN3, APLP1, CYFIP1, AGER, GABARAPL1, IL10RA, IRF8, SYT11, DENND5A, MAPKAPK2, PRNP, FLT3LG, RHOB, SPP1, CDKN1C, PLAGL1, PHTF2, NFIL3, AMACR, SLC1A5, SHE, SOCS1, IFITM3, BCL2L1, GSTO1, AHCY, PLIN2, ARL4A, PIM1, NCOA3, CDC6, RORA, CTSZ, SNX14, MAP3K8, IL33R, P4HA1, MAFF, BCL2, SLC29A2, XBP1, CISH, CAPG, HK2, SLC39A8, GLIPR2, GBP4, SH3BGRL2, ABCB1, BATF, ANXA4, TNFRSF4, SWAP70, IRF6, GPX4, LCLAT1, BHLHE40, P2RX4, PHLDA1, SLC2A3, KLF6, SERPINB6, PTGER2, ITGAV, TLR7, EMP1, BATF3, CD81, TIAM1, PNP, IL18R1, CSF2, ENO3, GALM, SPRED2, MYC, SELL, SOCS2, CCND2, NDRG1, CKAP4, LTB, TNFRSF9, SNX9, RABGAP1L, HUWE1, HIPK2, ALCAM, MXD1, NFKBIZ, SMPDL3A, AHR, FAH, IKZF2, CDCP1, ST3GAL4, RGS16, COL6A1, IFNGR1, ITIH5, IL4R, CA2, IL3RA, TGM2, MUC1, GPR83, SPRY4, TNFRSF21, ENPP1, PRKCH, TTC39B, PLEC, RNH1, CXCL10, UCK2, CSF1, ODC1, CD44, BMP2, CDC42SE2, CCNE1, TRAF1, HOPX, UMPS, ECM1, CD83, PDCD2L, SCN9A, ITGAE, ITGA6, GADD45B, NRP1, IGF2R, TNFRSF8, TNFRSF1B, TNFSF10, DRC1, PRAF2, PLSCR1, COCH, MYO1E, HYCC2, NOP2, NT5E, LRIG1, AHNAK, POU2F1, IGF1R, IL1R2, CCR4, LIF, WLS, TNFRSF18

Column: 41419_2024_6488_MOESM8_ESM.docx-4-SYMBOL
Genes (169): TIMP1, IL4R, SLC31A2, BTG2, OSMR, BEST1, P2RX4, CDKN1A, SGMS2, LPAR1, ROS1, CD69, LDLR, AHR, LCP2, AQP9, SLC1A2, ATP2C1, IL1A, CCL5, KCNJ2, CX3CL1, AXL, TLR2, MET, GABBR1, PSEN1, PDE4B, SLC31A1, SERPINE1, ITGB3, HBEGF, NMI, IRF1, ITGB8, IFNAR1, GNAI3, EMP3, ADM, IL15RA, PLAUR, MEFV, CCL20, MYC, OLR1, FZD5, SPHK1, LY6E, PTGER2, TPBG, GPR132, SLC7A1, NLRP3, CCL22, IFNGR2, CXCL11, IL18R1, EDN1, INHBA, STAB1, CD40, ICOSLG, IL7R, CCL2, BST2, MMP14, RTP4, ICAM1, CCRL2, ABI1, CD14, F3, IL10RA, TNFAIP6, RELA, TNFSF10, P2RX7, HPN, HIF1A, CXCL10, PTPRE, PDPN, ATP2B1, TACR1, BDKRB1, IL6, SLC11A2, TNFSF15, SLC7A2, ADRM1, IRF7, RHOG, IFITM1, EREG, CXCL6, P2RY2, RASGRP1, C5AR1, PVR, PTGER4, PTGIR, IL18, CSF3, CYBB, SRI, TLR1, SELE, IL1B, DCBLD2, ITGA5, FPR1, CD82, SELL, HRH1, IL10, CCL24, MARCO, MEP1A, TAPBP, TNFSF9, HAS2, SLC4A4, TNFRSF1B, IL18RAP, PCDH7, CD55, MXD1, C3AR1, LIF, RIPK2, SCN1B, IL1R1, SCARF1, RAF1, SEMA4D, ACVR1B, SLC28A2, LAMP3, CALCRL, NOD2, GCH1, PTAFR, GP1BA, KLF6, NFKBIA, EBI3, CSF1, CCL7, LCK, EIF2AK2, KIF1B, TLR3, ATP2A2, GPC3, GNA15, TNFRSF9, NAMPT, NFKB1, ICAM4, IL15, LYN, RGS16, RNF144B, ABCA1, ACVR2A, CXCL9, FFAR2, ADORA2B, IRAK2

Column: 41419_2024_6488_MOESM8_ESM.docx-5-SYMBOL
Genes (145): LYN, CCR1, GCNT1, HIF1A, TIMP1, LCK, B2M, PSMB10, MAP3K7, MTIF2, LY75, IL11, EGFR, EIF3A, GBP2, PRF1, HLA-DQA1, INHBB, CCL5, UBE2D1, HDAC9, APBB1, CSK, STAT4, IFNAR2, ABCE1, CCL4, CD247, TLR6, IL13, BCAT1, IRF7, EIF4G3, TLR3, JAK2, NCF4, CD3G, ITGAL, CCL7, CXCL9, SOCS1, NCK1, ZAP70, ACVR2A, CTSS, LCP2, STAT1, DEGS1, FLNA, RPS3A, RPS9, IL27RA, HCLS1, IL2RG, ABI1, CCL22, TAPBP, F2R, BRCA1, CD8A, AKT1, IL15, TPD52, TRAF2, ICOSLG, CD74, WAS, CSF1, TGFB2, GLMN, IRF8, TAP1, TAP2, INHBA, RPL9, IL12RB1, IFNGR2, BCL3, CAPG, CD4, EREG, NPM1, IL12A, CFP, ACHE, CD8B, UBE2N, MAP4K1, F2, ST8SIA4, RPL39, KLRD1, HLA-DRA, SRGN, CDKN2A, CD7, THY1, IKBKB, IL16, HLA-A, EIF3D, TLR2, TGFB1, SOCS5, NME1, CCND3, IL6, IL1B, FAS, CCL2, ITGB2, C2, CD96, IL7, IL10, STAB1, CD40, IFNGR1, RPS19, CD47, IL18RAP, CRTAM, MMP9, LTB, MRPL3, TLR1, LIF, GALNT1, ETS1, DYRK3, ITK, IL18, PTPN6, ELF4, PRKCG, ICAM1, IL4R, EIF3J, CCND2, BCL10, EIF5A, NOS2, RIPK2, CXCR3, NLRP3

Column: 41419_2024_6488_MOESM8_ESM.docx-6-GENE_SYMBOL
Genes (198): RFC2, CDC20, PRIM2, GINS4, RACGAP1, SUV39H1, SPAG5, CIT, PSIP1, NBN, DEPDC1, MCM5, POLD2, DUT, MSH2, GINS1, NAA38, SPC25, MLH1, RPA3, CCP110, ZW10, XPO1, HMGA1, RPA2, UBE2S, KIF22, DNMT1, DCTPP1, BRCA2, LIG1, BIRC5, MTHFD2, UBR7, CDK1, PA2G4, TOP2A, SLBP, NUP153, MMS22L, WEE1, MCM7, MCM3, KIF18B, HMGB2, PAICS, NUP107, PNN, POLE4, SMC6, LUC7L3, PLK1, RBBP7, TP53, NOLC1, RAD51AP1, CDK4, TUBG1, IPO7, SYNCRIP, SHMT1, RFC3, PRDX4, MCM6, BARD1, SRSF1, FASTKD4, HMMR, ING3, PRKDC, JPT1, TIMELESS, LYAR, TMPO, DCK, RAD21, NAP1L1, CDCA8, EZH2, CDKN2C, POLD1, SNRPB, NCAPD2, MYBL2, ORC2, POLD3, CSE1L, AK2, CDKN3, ANP32E, KPNA2, PHF5A, CBX5, ASF1B, BRMS1L, MELK, NASP, NOP56, RAD1, SMC1A, HUS1, GINS3, PLK4, TIPIN, PDS5B, POLE, MKI67, CTCF, CHEK1, CDKN2A, RPA1, TUBB, CDC25A, RAN, CDKN1A, EED, MCM4, PMS2, MXD3, GSPT1, TACC3, PSMC3IP, MCM2, BUB1B, RNASEH2A, WDR90, TCF19, XRCC6, CENPE, LBR, PPP1R8, AURKA, CDKN1B, SMC4, LMNB1, TRA2B, PAN2, RAD51C, DIAPH3, ATAD2, DSCC1, E2F8, DONSON, CNOT9, AURKB, CHEK2, CKS1B, CCNB2, BRCA1, PPM1D, RAD50, MYC, KIF2C, RANBP1, EIF2S1, HNRNPD, CKS2, SSRP1, ASF1A, DEK, TK1, STMN1, ORC6, MRE11, CENPM, RFC1, UNG, RRM2, NUP205, TRIP13, TFRC, CDCA3, CTPS1, HMGB3, EXOSC8, ESPL1, POLA2, NUDT21, CDC25B, ILF3, PTTG1, UBE2T, DCLRE1B, USP1, PCNA, DDX39A, SRSF2, PRPS1, SPC24, DLGAP5, NME1, STAG1, KIF4A, CCNE1, MAD2L1, HELLS, POP7, SMC3

Column: 41419_2024_6488_MOESM8_ESM.docx-7-GENE_SYMBOL
Genes (196): HDAC2, PSMB3, MAD2L1, LSM7, UBE2L3, HNRNPA2B1, RNPS1, CNBP, CDK4, RSL1D1, ORC2, PWP1, PSMB2, CDC45, SNRPB2, COX5A, CDK2, SYNCRIP, ETF1, CLNS1A, EIF4E, PRPF31, BUB3, HDGF, GNL3, VBP1, AP3S1, VDAC3, EIF1AX, PTGES3, MCM4, IMPDH2, XPOT, EIF4G2, TUFM, PPIA, RPS10, HSP90AB1, TXNL4A, UBE2E1, HNRNPA1, HNRNPC, MCM2, NPM1, RACK1, TRA2B, POLE3, PSMD7, PRDX3, DDX18, DUT, SRSF2, PCNA, TCP1, RFC4, SNRPA, CDC20, DHX15, RPS3, PSMD14, TYMS, PRDX4, PSMC6, EIF4H, MCM5, CTPS1, PABPC1, HNRNPD, DEK, SET, SNRPD1, SRSF3, CCT2, COPS5, NHP2, CCT3, EIF3B, CANX, G3BP1, TRIM28, EIF3D, DDX21, RPLP0, RPS2, EIF2S1, SNRPG, GOT2, NOLC1, LDHA, SNRPA1, XPO1, MCM6, SF3B3, PSMD3, RRM1, EIF4A1, HNRNPU, CCNA2, FBL, CAD, EIF2S2, ABCE1, MRPS18B, RPL18, SRPK1, RPS6, CCT4, STARD7, NDUFAB1, EXOSC7, GLO1, RRP9, RPL34, APEX1, PRPS2, CUL1, SNRPD3, HNRNPA3, HPRT1, PSMD1, YWHAQ, PPM1G, RPL14, MYC, TARDBP, NOP16, MRPL23, NCBP1, PHB2, ILF2, MRPL9, SSBP1, U2AF1, RAN, PABPC4, SRSF1, RPL22, RAD23B, TFDP1, SRSF7, SLC25A3, SSB, CCT5, C1QBP, RPL6, PCBP1, MCM7, CYC1, PA2G4, HNRNPR, NME1, CSTF2, NAP1L1, PSMC4, TOMM70, AIMP2, XRCC6, IFRD1, USP1, KPNA2, PGK1, PSMA6, VDAC1, SMARCC1, PSMA7, PHB1, SERBP1, EIF3J, POLD2, RPS5, ERH, LSM2, SRM, SF3A1, NCBP2, RANBP1, PSMA4, CBX3, PSMA2, PSMD8, NOP56, CCT7, HSPD1, SNRPD2, EEF1B2, ACP1, RUVBL2, GSPT1, HSPE1, HDDC2, YWHAE, UBA2, PSMA1, ODC1, KPNB1, FAM120A

Column: 41419_2024_6488_MOESM8_ESM.docx-8-GENE_SYMBOL
Genes (58): UNG, EXOSC5, DUSP2, NIP7, RCL1, PPRC1, GRWD1, PA2G4, DCTPP1, PES1, SLC29A2, IMP4, NOP16, PRMT3, NOP2, FARSA, CDK4, MYBBP1A, MAP3K6, HSPD1, NOLC1, SRM, SLC19A1, NDUFAF4, NOP56, BYSL, TFB2M, MCM5, PLK4, FASTKD4, SUPV3L1, MPHOSPH10, RRP12, CBX3, MRTO4, HK2, TMEM97, PUS1, PLK1, MCM4, IPO4, MYC, NOC4L, PHB1, RABEPK, GNL3, WDR74, RRP9, HSPE1, TCOF1, LAS1L, PPAN, WDR43, AIMP2, NPM1, UTP20, SORD, DDX18

Column: 41419_2024_6488_MOESM8_ESM.docx-9-GENE_SYMBOL
Genes (200): LAMP3, GP1BA, P2RX4, ITGB8, HIF1A, ITGA5, BTG2, MYC, GPC3, PDE4B, CALCRL, TLR3, SLC28A2, TNFSF9, ITGB3, BST2, OLR1, STAB1, OSMR, CCL22, RIPK2, RASGRP1, CCL7, IL6, ROS1, SGMS2, F3, IFNAR1, LCK, SELENOS, TNFSF15, BDKRB1, OSM, LYN, LDLR, SLC7A2, AQP9, TLR2, PDPN, P2RX7, RTP4, LCP2, SLC31A1, MARCO, NOD2, MXD1, LPAR1, DCBLD2, CXCL11, SERPINE1, IL1R1, SELL, SCN1B, MMP14, IL10RA, CMKLR1, TLR1, PVR, ADM, CDKN1A, ADGRE1, CD40, IL7R, TNFRSF1B, GPR132, NLRP3, SELE, MEFV, KIF1B, SLC1A2, IL4R, MEP1A, TIMP1, ATP2C1, EMP3, TACR1, CD70, IRAK2, SLC31A2, NMUR1, RGS1, CSF3, VIP, SRI, GCH1, RHOG, INHBA, LIF, IRF7, PTGER4, CXCL8, PTPRE, IFNGR2, FFAR2, TNFAIP6, IL18RAP, CLEC5A, OPRK1, IL1B, IL15RA, SLC7A1, C3AR1, IL1A, AXL, CX3CL1, CCL2, KCNJ2, CD82, PSEN1, GNA15, TNFRSF9, ICAM1, SEMA4D, ADORA2B, PTAFR, SLC11A2, IL18, NDP, GNAI3, LTA, PTGER2, NPFFR2, HAS2, MSR1, ATP2B1, CCL17, ICOSLG, CD48, NAMPT, IL12B, APLNR, NMI, ABCA1, TACR3, CCL20, IL18R1, CCL24, ABI1, HRH1, NFKBIA, TNFSF10, ICAM4, PROK2, KLF6, IL10, PTGIR, P2RY2, IFITM1, TAPBP, PIK3R5, RAF1, CSF3R, CXCL9, CD14, RNF144B, TPBG, CXCR6, SLAMF1, ACVR1B, ACVR2A, EREG, RGS16, NFKB1, EDN1, GPR183, CXCL6, ADRM1, ATP2A2, SLC4A4, PLAUR, RELA, CCR7, CCRL2, HPN, LY6E, KCNMB2, CCL5, MET, FZD5, AHR, SCARF1, CHST2, CD55, GABBR1, IL2RB, HBEGF, CYBB, C5AR1, CXCL10, FPR1, IRF1, CSF1, EBI3, IL15, BEST1, SPHK1, CD69, KCNA3, EIF2AK2, PCDH7

Column: 41419_2024_6488_MOESM8_ESM.docx-10-GENE_SYMBOL
Genes (96): GBP2, RSAD2, RTP4, TRAFD1, MX1, C1S, IRF1, IRF9, CCRL2, TRIM26, CXCL11, GMPR, PARP9, LGALS3BP, SAMD9, OASL, IFITM1, ISG20, IFIH1, HLA-C, MVB12A, MOV10, STAT2, CXCL10, ISG15, HERC6, EIF2AK2, PSME2, DDX60, SELL, LAMP3, CMPK2, CNP, NUB1, PARP12, TRIM21, NCOA7, ELF1, TXNIP, HELZ2, IFI30, UBA7, PSMB8, BST2, IL4R, EPSTI1, ADAR, TDRD7, TRIM5, DHX58, USP18, TRIM14, PSME1, TRIM25, LAP3, CD47, IRF7, PNPT1, IFIT2, IRF2, SAMD9L, IFI44, IFI35, IFIT3, UBE2L6, OAS1, IFI27, LPAR6, IL7, OGFR, PSMA3, RIPK2, GBP4, NMI, SP110, TAP1, SLC25A28, CSF1, B2M, CASP1, TMEM140, IL15, PROCR, PSMB9, RNF31, CD74, PLSCR1, LY6E, TENT5A, CASP8, CMTR1, IFITM3, IFITM2, IFI44L, PARP14, BATF2

Column: 41419_2024_6488_MOESM8_ESM.docx-11-GENE_SYMBOL
Genes (197): SAMD9L, HIF1A, PTPN1, APOL6, PNP, ST3GAL5, RIPK2, CD40, ITGB7, TRIM25, CSF2RB, PTPN6, IL6, UBE2L6, IRF5, PSMA3, NFKB1, RNF31, ARID5B, STAT1, PNPT1, PTGS2, IRF1, AUTS2, CFB, CIITA, PML, ST8SIA4, GBP6, CXCL10, FPR1, TNFAIP2, BANK1, UPP1, CD74, VCAM1, FCGR1A, STAT2, PLSCR1, LATS2, CMKLR1, TNFSF10, CCL7, IFI30, TRAFD1, STAT3, SSPN, PELI1, ZBP1, SERPING1, BATF2, TOR1B, SOCS3, IL15, XAF1, MX1, IRF8, C1R, BPGM, BST2, TNFAIP3, CASP3, TAP1, HLA-B, IRF7, NCOA3, OASL, IRF2, OGFR, SOCS1, OAS2, ISG15, IFNAR2, HLA-A, IDO1, PFKP, NUP93, MVP, PIM1, NMI, HERC6, RIPK1, CASP7, IL2RB, CCL5, SECTM1, CASP1, LCP2, IFI35, CCL2, IFI27, DDX60, GCH1, CXCL9, IFITM2, FGL2, PLA2G4A, SAMHD1, PARP12, DHX58, PTPN2, IFIT2, TXNIP, SP110, RIGI, SRI, CFH, IL10RA, IFIH1, IL7, TAPBP, LGALS3BP, CXCL11, ICAM1, VAMP8, STAT4, VAMP5, IFITM3, IFI44, XCL1, PSMB10, GBP4, IL18BP, PSMB2, IFIT1, TRIM21, MTHFD2, ISG20, P2RY14, RTP4, TNFAIP6, ISOC1, LAP3, MYD88, EIF2AK2, SELP, ZNFX1, PSMB8, B2M, PARP14, NLRC5, PDE4B, KLRK1, IL4R, CASP8, CD38, OAS3, HELZ2, NOD1, SLC25A28, BTG1, EPSTI1, ADAR, CASP4, RSAD2, IL15RA, CD86, GZMA, NFKBIA, MX2, TDRD7, LYSMD2, IRF9, HLA-G, GPR18, IRF4, PSMA2, PSME2, USP18, LY6E, IFI44L, RAPGEF6, TRIM14, JAK2, CD69, ARL4A, FAS, HLA-DRB1, RBCK1, MT2A, SLAMF7, SPPL2A, TMT1B, HLA-DMA, IFIT3, CMTR1, SOD2, CD274, PSME1, HLA-DQA1, C1S, CDKN1A, TRIM26, NAMPT, CMPK2, EIF4E3, PSMB9

Column: 41419_2024_6488_MOESM8_ESM.docx-12-GENE_SYMBOL
Genes (195): SPI1, TRAF2, CCL11, TAPBP, CXCL9, STAT1, WAS, F2R, JAK2, PF4, HCLS1, IL18RAP, CXCL13, APBB1, TPD52, IFNGR2, ACVR2A, THY1, IL12RB1, PTPN6, CD1D, IRF8, TGFB2, TLR2, ZAP70, RPS3A, TLR1, CD3G, ICOSLG, NOS2, PTPRC, IRF4, DYRK3, CD4, CD3D, CCR5, BCL3, STAT4, EIF3A, ITGAL, NCF4, CXCR3, CCL22, FAS, CRTAM, C2, CTSS, CD247, ICAM1, IL18, CD40LG, IL9, FGR, IRF7, IL15, CD3E, CAPG, SOCS1, CD8A, IFNGR1, LIF, RPS9, EIF3D, TAP2, HLA-DOB, IL7, GBP2, CD79A, IL16, ACHE, CFP, TNF, CCL5, CSK, INHBB, IGSF6, SIT1, IL10, IL1B, MAP4K1, RPL39, RPL3L, CCR2, IKBKB, EIF5A, HDAC9, HIF1A, EIF4G3, ETS1, TAP1, PRKCB, HLA-E, DEGS1, CD8B, IL2RB, ABCE1, IL13, RPS19, IL4R, IFNAR2, CCR1, CCL7, NME1, AKT1, GALNT1, NPM1, LY75, TRAT1, FYB1, CARTPT, GPR65, TLR6, ITGB2, LYN, CD7, CD86, B2M, PRKCG, FCGR2B, ITK, ELANE, CCL4, MMP9, HLA-DRA, IL12A, HLA-A, PRF1, CD47, NCK1, CCL13, FLNA, ELF4, BRCA1, CD80, PSMB10, HLA-DMA, GLMN, UBE2N, CD74, ABI1, NLRP3, IL12B, BCL10, UBE2D1, LY86, EGFR, MRPL3, CCL19, LTB, EIF3J, EREG, F2, CCL2, CD28, IL11, SOCS5, HLA-DMB, CSF1, IFNG, FASLG, MTIF2, HLA-DQA1, CD2, CD96, MBL2, LCK, CDKN2A, MAP3K7, STAB1, SRGN, HLA-DOA, RIPK2, CCND2, GZMB, KRT1, ST8SIA4, GZMA, IL2, TIMP1, BCAT1, LCP2, CD40, IL4, GCNT1, NCR1, IL27RA, IL2RG, RPL9, CCND3, IL6, INHBA, IL2RA, HLA-G, TLR3, KLRD1

Column: 41419_2024_6488_MOESM8_ESM.docx-13-GENE_SYMBOL
Genes (199): NNMT, GJA1, NID2, PDLIM4, IGFBP4, THY1, CALU, NTM, CD44, ACTA2, MYLK, P3H1, CCN1, COL5A2, COL1A2, FN1, PCOLCE2, JUN, DPYSL3, IL15, SGCB, SNTB1, VCAN, FMOD, SDC1, COL1A1, CCN2, IGFBP3, DST, MXRA5, FAP, FZD8, SLIT2, PPIB, CXCL6, COL12A1, ABI3BP, SGCG, PVR, CD59, COL8A2, COL4A1, CXCL8, SERPINE1, ADAM12, ITGA2, LGALS1, APLP1, FBN1, RHOB, INHBA, CADM1, MMP1, SCG2, SFRP1, SPARC, ECM2, OXTR, GREM1, MSX1, FSTL3, TPM4, EMP3, SDC4, PRRX1, CALD1, PLOD2, IL6, LAMA2, GADD45A, DAB2, TAGLN, GPX7, EFEMP2, MYL9, IGFBP2, CTHRC1, RGS4, COL5A1, QSOX1, FUCA1, LAMC1, MFAP5, MATN2, COL11A1, SNAI2, FBLN1, CAP2, LOXL2, MMP14, ELN, SPOCK1, PLOD3, FGF2, TPM1, CDH11, LAMC2, ITGB1, THBS1, WIPF1, COLGALT1, SGCD, WNT5A, EDIL3, COMP, TNFRSF12A, COL6A2, LOXL1, COL6A3, TNC, TPM2, HTRA1, ITGB5, PLOD1, COL5A3, MMP3, FBN2, FLNA, CDH2, FBLN2, MCM7, PDGFRB, CXCL1, FAS, FERMT2, SERPINE2, TFPI2, CXCL12, TNFAIP3, SFRP4, MATN3, GAS1, ECM1, THBS2, BGN, LAMA3, PCOLCE, LOX, PFN2, COL4A2, ANPEP, COL16A1, PMEPA1, VIM, BDNF, COL7A1, ENO2, GADD45B, ID2, DCN, SLC6A8, FBLN5, CAPG, MAGEE1, MGP, MMP2, LAMA1, DKK1, VCAM1, TIMP1, ITGB3, SLIT3, GLIPR1, SPP1, COPA, TIMP3, CRLF1, LUM, TGFBI, FOXC2, PTHLH, SAT1, TNFRSF11B, LRP1, PMP22, PLAUR, VEGFC, VEGFA, ITGA5, FSTL1, LRRC15, TGM2, AREG, NOTCH2, TGFBR3, MEST, BASP1, GPC1, PRSS2, SERPINH1, ITGAV, CDH6, NT5E, IL32, BMP1, PTX3, GEM, COL3A1, POSTN
